Source: Rummagene, which extracts columns of genes from supplementary tables. Genes are given as human symbols even where the study used another organism, and not in the table's order.

Genes (35): GRHPR SERPINA1 HAMP AGXT SLC29A1 SLC27A2 CYP1B1 FETUB SERPINF2 CPN1 SPINK1 PYGL SLC51A TLN2 RBM14 CYB5A APOB PKD1 AHNAK SPEG CYP2J2 GLIPR2 CYP1A1 ABCG2 MMP13 TUFT1 COMP KIF2A SERPIND1 KMO RHCG RBP1 VTN CES2 SLC12A1
Column: 1471-2164-13-702-S2.xlsx-CDM-Genes_names
Caption: Additional file **2**  Additional file 2ANOVA generated gene lists. Gene lists generated with ANOVA analysis from the six groups of larvae (CDH, CDM, CDL, MDH, MDM and MDL), with sequence IDs, sequence descriptions, gene names used for functional analysis, P-values and fold changes. ANOVA. P<0.05  Click here for file

Genes (694): HECTD1 EFTUD2 RRP12 MICOS10 RLIM CLNS1A ADIPOR2 TNS1 CABLES1 GDE1 QSOX1 PABPN1 APOB STK17A ZC2HC1A FMN2 UHRF1 DLC1 CAD SEC61A1 ADAMTS9 SLC30A6 RFC3 CNTN1 DCHS1 RALGAPA2 PYGL SH3KBP1 CATIP FAM117B MYBL2 CLU CALM1 CYP51A1 NUP188 IGFBP1 IRF9 ATP2A2 PTGES3 MS4A15 ITIH3 DONSON SNRPF MYO7A RENBP ESPL1 ADAMTS20 C6orf58 RASGRF1 E2F3 FGG CEBPD C1orf74 AMPD2 RPGR GUCA1A MPRIP PCMTD1 INTS6 LSM14A FKBP4 PLK1 MCM6 POLR2K CD44 ABCG2 EPRS1 AJM1 EIF2S2 CYP1B1 NDUFC2 PLRG1 RICTOR MCPH1 IL16 HADHA ZC3HC1 NUCKS1 STC2 PCMTD2 ANKRD27 DTNBP1 VMP1 CPT1A KNTC1 SUMO2 DPY19L3 HMGB2 PLEC H3C14 ATAD2 RBM8A KRT1 IGF1R PKDREJ MKLN1 CLOCK MYBBP1A FOXP1 SCOC RBM42 SLC40A1 HOXC4 CBX3 MT-CO3 ZFAND2A SERPINA1 TOP1 APOA2 DIAPH3 JMJD1C C1QBP TECPR2 MINDY1 MICAL2 WDR59 PPARG TNNI1 STARD5 ADRM1 NPC1 UPF3A NCBP3 OLFM1 AAR2 IMPA1 H1-5 LIN28B CLDN5 ATG2A SHC2 ZNF704 GBF1 POLE2 CHL1 GSTCD POLD1 SPAG1 CTDSPL OGFOD3 FTL KCNMA1 RELA CRY1 HIVEP3 ZBTB4 PDIA3 DCLK2 FBP1 GRIN1 PFN2 USP31 ASB12 KRT18 KIF23 PURB TICRR SAAL1 CALCOCO2 AHRR KIF15 DBX1 FDPS EIF4EBP1 AURKA DNMBP MYBPC2 IL6ST TACC3 KCMF1 NMRK2 NDUFA10 KRT8 GNG5 SLC4A2 RDX RB1CC1 NUCLEOLIN PRC1 CD9 MCMBP SLC25A11 DKC1 MYOM2 TBC1D15 UBALD1 INSR ATP6AP1 NELFA WDR77 LAMA1 ABCC4 RTKN2 MGAM UBE3C SARNP GNS ACSF2 LIPE BNIP3 RALA KIF4A SLC7A2 STK11IP ANXA1 CDC25A KIAA0408 CD3G DAGLB IKBKG OSBP2 JUN MUC13 HNF1B UHRF2 WARS1 ZMYND11 LONRF3 TYRP1 EPYC ARHGEF12 WASHC5 RPN2 PA2G4 WDHD1 PGAM5 GLS2 RORC RNASEH2C G3BP1 SF3B2 ABCC2 TRIP4 PLBD2 ACSL6 CTSL PPIG CIRBP YLPM1 CNNM1 H4C11 PMS2 TACC1 RB1 NUPR1 MYSM1 NAT9 CIAO3 SRSF3 USP2 EZH2 SGSM1 ERH GAA GADD45GIP1 PUS10 PER1 FETUB APOBEC2 GRHPR STIMATE SNRPA KANK1 CNNM2 GSTM3 PELI2 CPS1 COL9A1 BHLHE40 XPO1 METTL9 LRIG2 PIK3CB RNF175 UNG H2AC18 LRPPRC HBZ TNIK HAUS5 KLHL23 FBXW11 POLA2 LRATD2 CDCA3 TFRC L1CAM PSME4 ATG2B PSMD5 RYR1 HLTF ACACB SLC6A13 TOMM70 CDT1 ADAMTS10 LDB3 TFAM CALR FLNC KNL1 LONRF1 CRABP2 DDOST TSC22D3 CITED1 PRIM1 CKAP5 FANCL JADE2 RBMS1 FABP7 VEGFA SREBF1 RPL32 PSME3 KEAP1 DENND4B POLD2 CORO1C SLC34A1 RRM1 TMF1 PTGS1 RHPN2 DMGDH KMT2A TRIP12 DNASE1L3 RAB4A TMEM72 SPIN1 TOMM5 LAMA5 SLC43A3 SMG7 MELK EIF4A1 CMSS1 BRD2 SENP1 NUSAP1 CHM RGS9 PPRC1 AMBP FLCN EPHA6 SESN1 KDM4B DYNC1H1 SMARCB1 ASF1B ZFAND5 DEPDC5 ATP1B4 CRABP1 ITCH LSM6 ARAP1 HARBI1 CBX7 TPI1 MASTL P4HB PPIL3 SLC25A5 STMN2 NUMA1 RNF180 FKBP10 COL6A3 KRTCAP2 COL5A1 ECEL1 ARG2 STAT3 CAPN2 VARS2 ALPK3 ARL13A CCND1 ACTA1 FOXQ1 PECAM1 CBX1 CENPI POMT1 ADK STAB2 ERRFI1 ZNF346 MACF1 TOP2A WDR91 GPM6A CHEK1 ABLIM1 CENPF USP25 ALG9 SNRPD3 MITF COL11A1 JAK1 NOTCH1 EIF6 KATNIP IRS2 DNMT3A C4BPA PTPN14 SFRP2 EXD3 PANX2 CALU RAVER1 SERPINH1 SEPHS1 NBR1 ASPM SLC25A15 MT-ND3 SUMO3 EPS8L3 EPDR1 COX5B SELL PRKCSH GJC1 SELENOP KRT4 USP6NL SLC27A2 CNPY3 POLI VPS39 ATP5MC2 ANXA6 INSM1 LSM1 XTBD1 ALDH18A1 RPL18 PMEL RETSAT ZFYVE1 ACTL6A PRPF40A FABP1 TACC2 SF3A3 PRPSAP1 CLCN6 SERPINE2 BAMBI PRMT5 MPV17 TUT4 H4C13 CEMIP PPP1R13B TXN BRD4 A2M PARP9 PHF20L1 USP8 TM9SF4 ST14 LRSAM1 CARMIL3 TKT GAPVD1 CTNNBL1 PDIA4 TNC TBC1D5 COL1A1 TNN SMAD9 INF2 CD2AP STMP1 ZCCHC24 KIF18A GPM6B GMNN SCYL1 PNPLA6 PRKAG3 CORO6 CAVIN2 TUBA1A ZNF142 COL2A1 SGMS1 SLC12A1 BRD1 XIRP1 DCBLD2 ATRAID WIPI1 MICA NPM1 CRTC1 IER3IP1 UBR2 MIOX SEC11A SOX11 TBC1D17 EIF4G1 CES2 ARPC5 ALG2 HNRNPA0 SLC38A2 ACKR3 SLC12A7 SMC4 STIL SNRPB2 CDKL5 FN1 POLR2L LY75 NR1D2 HDAC5 CNOT4 ZC3HAV1 RAB5IF SESN2 FRY RAB8B SYNPO2L ABCA1 CYP3A4 SNRPA1 THAP4 MTHFD1 RPL17 DYNLL1 ARHGEF4 CNBP HELLS PTPN21 ATAD5 FREM2 NSD2 FYN TUBB4B RLBP1 HERC2 VRK1 FNBP1L LSM7 VPS11 CLPB TTC31 PNPLA7 UQCC4 HSPA8 BAHCC1 GPATCH2L OXSR1 PARP4 ACOT8 CALCOCO1 RETREG2 SLC35A1 FCGBP DDX39A AFTPH IDH1 SET C1orf52 VDR NFIA DCAF1 FOXJ1 SLIRP EMC3 ERLEC1 RBP1 NET1 IREB2 ALCAM HPS5 HNRNPH1 PLCE1 SMCHD1 ARMC1 RHCG SLC24A5 SORBS1 POLE RPS6KB1 MTUS1 EME1 KARS1 KIF20B GCLM RRAGC PCLAF SYNGAP1 FAT1 PIKFYVE MAT1A CERT1 SYBU UBR4 BCOR PIMREG RDH5 EIF4E2 DNAJC9 MCM4 ABCE1 MAP9 PDLIM5 TNRC18 GRK7 EPB41 FKBP1A TOM1 AANAT ATG14 CDCA7 HEXIM1 KIAA1143 ABCF2 CCDC167 DPF1 SBNO2 SIRT1 MAOA NDUFB7 RAD54L2 ACTR3 GOLGB1 FNIP1 DNAJC12 ARHGEF25 INTS3 FZR1 PPP2R1A TTK ARF6 BSDC1 LBR ANO4 POMC EFEMP2 ANLN PATJ CAPN3 AQP10 CYP26A1 AIFM1 DNAJB1 FHL2 LANCL3 YWHAB TPP1 SNRNP200 POLQ LARS1 TRPM5 PIP4P1 UBE2V2 MRC1 HASPIN CKAP2L COL9A3 RRBP1 HBA1 WDFY4 ANXA13 RBM24 MYCL NOXO1 TRAPPC8 GAP43 TMCO1 KLF15 SNRPD1 CKMT2 ABCF1 POLA1 BRCA1 SLC16A9 ECT2
Column: 1471-2164-13-702-S2.xlsx-MDH-Genes_names

Genes (54): PPP1R9B MAP3K4 EIF4EBP1 CD3G FOXP1 CKAP5 CYP1B1 ACSL1 PDIA3 CYB5D2 CALCOCO2 DCDC1 PARP4 STXBP5 RETSAT SLCO3A1 MUC5B MUC13 NOXO1 RBMS1 TUFT1 AHRR ASTN2 ARG2 CREBBP VARS2 CPNE7 MITF FBP1 MID1IP1 NUPR1 IGFBP1 HSP90AA1 ZNF207 PRSS2 GLS2 CEL SHC4 SORT1 XIRP1 FCGBP MXRA5 RASSF6 RRM1 MPZL2 INTS1 KRT8 CYP1A1 H3C14 KRT18 TCN2 FOXQ1 SLC12A1 PCMTD2
Column: 1471-2164-13-702-S2.xlsx-MDM-Genes_names

Genes (14): FKBP5 IGBP1 IGFBP1 PPIA SERPINA7 FABP1 CAPN1 TF ARRDC2 FETUB C1QA GADD45G C1QL2 PCK1
Column: 1471-2164-13-702-S2.xlsx-MDL-Genes_names

Paper: PMC3556058
